Paper: PMC10635490
Gene lists read by software from the paper's tables and supplementary files (Rummagene). Names were converted to human gene symbols, whatever the organism studied; row order is not kept.

Column: pone.0293939.s001.xlsx-MA_975_genes_ST_Table5-Unnamed_0
Caption: genes were identified as DEGs from dataset 1 (SRP095512_1) (Supplementary Tables ST-1, ST-2 in **S1 Data**)  Supplementary tables (ST 1–8).(XLSX)  Click here for additional data file
Genes (593): ABHD12 ABHD14A ABR ACAD9 ADAMTS15 ADD1 ADI1 AGK AGPAT3 AHI1 AIG1 AKAP4 AKNA AKR1C2 AKT1 ALDH1L1 ALKBH4 AMER3 ANKMY2 ANKRD66 AOPEP ARAP3 ARGFX ARHGAP10 ARHGAP25 ARHGAP33 ARL9 ARMC10 ARPC5 ARX ASB13 ASCL1 ATF6 ATIC ATOX1 ATP10D ATP5F1C ATP6V1B2 AZGP1 B3GNT2 B4GALNT3 BAIAP2 BCL2L10 BLACAT1 BNC1 BNIP5 BRD3 BRWD1 BTBD2 BTLA C17orf75 C18orf32 C19orf85 C20orf141 C22orf31 CA10 CAAP1 CACNG3 CALCR CALML3 CALR CAMLG CANX CAPZA1 CAV1 CAV2 CBLL1 CBR1 CCDC149 CCDC178 CCDC88A CCDC88B CCDC92B CCND3 CCNI CD1C CD200 CD3G CD53 CDC42EP1 CDH13 CDK5R1 CDK5RAP3 CDKN2D CEBPZOS CELF2 CENPM CEP131 CEP170B CFAP221 CFAP58 CHD1 CHD9 CHMP1A CHODL CKLF CLDN5 CLEC4C CLK1 CLPP CMIP CMTM8 CNDP2 CNGA3 CNTNAP1 COG8 COIL COL2A1 COL6A1 COQ10B COTL1 CRACR2A CRISP2 CTCFL CTDNEP1 CTHRC1 CTLA4 CTNS CWC25 CYP4F11 CYYR1 DAPK1 DAPP1 DARS1 DBI DDX18 DEF8 DENND2D DIAPH1 DIO2 DIP2A DIPK1A DIPK2A DIS3L2 DNAAF10 DNAJA2 DNAJC11 DNAJC27 DNAJC3 DPM3 DPY19L3 DRG1 DSC3 DYM DYNLT2B ECHDC3 EDEM1 EFNA1 EGR4 EHD3 EIF2B4 EIF3K EIF4E3 EIF4EBP1 ELMOD1 EMCN EPC2 ERG ERLEC1 ESCO1 ETHE1 ETV3 EXOC4 FAHD2A FAM110A FAM120C FAM131B FAM194C FASTKD2 FBXL17 FBXO11 FBXO43 FGF20 FIGNL2 FILIP1L FLACC1 FMR1NB FOXO3 FOXP1 FOXP3 FRYL FSCN2 FTSJ3 GAB1 GABPA GAP43 GATA3 GDI2 GFOD2 GFPT2 GFRA2 GGCX GIGYF2 GJD4 GNAI3 GNAO1 GOLGA4 GOLGB1 GOLIM4 GPCPD1 GPR32 GSK3B GSPT1 GTF3C5 GTPBP8 H2AZ1 H2BC5 HAMP HAO2 HAPLN2 HAUS3 HAX1 HERPUD1 HHIPL2 HIGD1A HMGN1 HNRNPA0 HOXB1 HRCT1 HSPD1 HTRA2 HYCC2 IDH3A IDI1 IKBKB IL1RN IL6R ILF2 IMMT IMPA2 INPP1 INS INSM2 INSR INTS10 INTS8 IQCN IQUB IRS4 ITFG1 JRKL KBTBD13 KCNJ15 KCNN1 KCNN4 KCNQ3 KCNT1 KDR KIAA1328 KIF19 KLF6 KLHL2 KLHL40 KRT26 LACTB2 LAD1 LAMTOR1 LAPTM4A LDLRAD4 LEFTY2 LGALS1 LGALS2 LGALS9 LHX6 LIMS3 LMBR1 LMCD1 LOC102724023 LONP1 LONP2 LPIN3 LRG1 LRIT1 LRRC42 LRRC71 LSM7 LYAR LYNX1-SLURP2 LYPD3 LYRM1 MAFB MAGEB16 MAP3K2 MAPK12 MBD3L2B MBOAT7 MBTPS1 MCL1 MCM4 MCOLN1 MCRIP1 MCUB MDH1B MECOM MEGF8 MEOX1 METRN MGAT3 MGAT4C MIGA1 MINK1 MIOX MORF4L1 MPZL3 MRAP2 MRPL19 MRPL24 MRPL35 MRPS10 MRTFB MSC MTF2 MTFR2 MTX2 MYO1B MZT2B NACA2 NANS NCBP2 NCCRP1 NCMAP NCOA1 NDFIP1 NDUFAB1 NECTIN4 NET1 NFATC3 NIT2 NOB1 NODAL NOS3 NPLOC4 NTAN1 NTPCR NUAK2 NUBP2 NUDT16L1 NUDT5 NUP93 NXPE3 OBSCN OGFOD3 OMA1 OR6K3 OTUD6A OTULIN OXSM OXSR1 PAM16 PANX3 PARD6G PARL PARM1 PARP14 PBXIP1 PCDHGB5 PCDHGB7 PCTP PCYT1A PDCL3 PDE12 PDPK1 PDS5A PES1 PFKFB3 PGM1 PHF5A PIANP PIGZ PIP5K1A PLAGL1 PLCB1 PLCG2 PLCXD3 PLEKHB2 PNLIPRP3 PNO1 POGK POU2AF3 POU3F2 PPP1R15A PROK1 PRPF38A PRR36 PRR5 PRR9 PRSS27 PSMB4 PSMF1 PSMG2 PTGS1 PTPN11 QTMAN RAB40A RABGAP1L RABGGTB RAF1 RAP1GDS1 RASSF2 RBFOX3 RBIS RBP3 RCAN1 REEP5 RERE RFT1 RFXANK RGS12 RHBDL1 RHEB RICTOR RIOK3 RMDN2 RNF181 RNF213 RNF222 RNMT RO60 RPL13 RPL17 RPL23A RPL9 RPS6KB1 RPUSD1 RRP1B RTCA RUMY4 RUVBL1 S1PR1 SCAF4 SCAP SCFD2 SCG2 SCG3 SCN5A SCYGR10 SDF2L1 SEC11A SEMA4A SENP5 SERINC1 SETX SF3B1 SF3B3 SH2D3A SH3BP4 SHE SIX3 SLC17A5 SLC18A3 SLC1A3 SLC25A23 SLC2A5 SLC30A2 SLC37A2 SLC4A3 SLC4A7 SLC50A1 SLC6A15 SLC7A1 SMAD7 SMARCE1 SMIM14 SMN2 SNAI1 SNRPD3 SNX14 SOD1 SOWAHC SP110 SPAG16 SPATA16 SPECC1 SPNS1 SPSB1 SREBF1 SRP68 ST14 STAB1 STX18 SYNGR1 SYPL2 TACO1 TANGO2 TANGO6 TANK TARS2 TASOR2 TASP1 TAX1BP3 TCHH TDRD9 TECR TEK TEN1 TERF1 TES TEX46 TFAP2C TFCP2L1 TFG TGFB1I1 TGFBR2 TGFBR3L THAP4 THBD THUMPD1 TIAM1 TIGD3 TK2 TLK1 TLR8 TMEM268 TMEM37 TMPRSS13 TMTC1 TMX3 TMX4 TNNI1 TNPO3 TOM1 TPK1 TPRKB TPST2 TRA2B TRAPPC12 TRIP10 TRPM1 TSC1 TSC2 TSHB TSR1 TTC32 TTC39C TUBAL3 TYK2 UBE2S UBIAD1 UBR3 UBXN4 UCK1 UCP1 UPF2 UQCR10 UQCRC1 VEGFB VEGFD VKORC1L1 VMA22 VPS16 VPS26C VPS72 VTCN1 WDR45B WDR83 WDSUB1 WFDC1 WFDC3 WFS1 WLS WNT10B WNT9A WT1 XBP1 XRCC5 YIPF1 YJU2 YY1AP1 ZBTB11 ZC3HC1 ZCCHC2 ZDHHC1 ZDHHC8 ZFAND3 ZFAND6 ZGPAT ZNF121 ZNF134 ZNF146 ZNF207 ZNF24 ZNF440 ZNF480 ZNF536 ZNF561 ZNF566 ZNF567 ZNF572 ZNF599 ZNF675 ZNF777 ZNHIT3 ZSCAN2

Column: pone.0293939.s001.xlsx-MA_975_genes_ST_Table5-Unnamed_1
Caption: genes were identified as DEGs from dataset 1 (SRP095512_1) (Supplementary Tables ST-1, ST-2 in **S1 Data**)  Supplementary tables (ST 1–8).(XLSX)  Click here for additional data file
Genes (604): ABHD12 ABHD14A ABR ACAD9 ADAMTS15 ADD1 ADI1 AGK AGPAT3 AHI1 AIG1 AKAP4 AKNA AKR1C2 AKT1 ALDH1L1 ALKBH4 AMER3 ANKMY2 ANKRD66 AOPEP ARAP3 ARGFX ARHGAP10 ARHGAP25 ARHGAP33 ARL9 ARMC10 ARPC5 ARX ASB13 ASCL1 ATF6 ATIC ATOX1 ATP10D ATP5F1C ATP6V1B2 AZGP1 B3GNT2 B4GALNT3 BAIAP2 BCL2L10 BLACAT1 BNC1 BNIP5 BRD3 BRWD1 BTBD2 BTLA C17orf75 C18orf32 C19orf85 C20orf141 C22orf31 CA10 CAAP1 CACNG3 CALCR CALML3 CALR CAMLG CANX CAPZA1 CAV1 CAV2 CBLL1 CBR1 CCDC149 CCDC178 CCDC88A CCDC88B CCND3 CCNI CD1C CD200 CD3G CD53 CDC42EP1 CDH13 CDH5 CDK5R1 CDK5RAP3 CDKN2D CEBPZOS CELF2 CENPM CEP131 CEP170B CFAP221 CFAP58 CHD1 CHD9 CHMP1A CHODL CKLF CLDN5 CLEC4C CLK1 CLPP CMIP CMTM8 CNDP2 CNGA3 CNTNAP1 COG8 COIL COL2A1 COL6A1 COQ10B COTL1 CRACR2A CRISP2 CTCFL CTDNEP1 CTHRC1 CTLA4 CTNS CWC25 CYP4F11 CYYR1 DAPK1 DAPP1 DARS1 DBI DDX18 DEF8 DENND2D DIAPH1 DIO2 DIP2A DIPK1A DIPK2A DIS3L2 DNAAF10 DNAJA2 DNAJC11 DNAJC27 DPM3 DPY19L3 DRG1 DSC3 DYM DYNLT2B ECHDC3 EDEM1 EFNA1 EGR4 EHD3 EIF2B4 EIF3K EIF4E3 EIF4EBP1 ELMOD1 EMCN EPC2 ERG ERLEC1 ESCO1 ETHE1 ETV3 EXOC4 FAHD2A FAM110A FAM120C FAM131B FAM194C FASTKD2 FBXL17 FBXO11 FBXO43 FGF20 FIGNL2 FILIP1L FLACC1 FLT1 FMR1NB FOXO3 FOXP1 FOXP3 FRYL FSCN2 FTSJ3 G0S2 GAB1 GABPA GAP43 GATA3 GDI2 GFOD2 GFPT2 GFRA2 GGCX GIGYF2 GJD4 GNAI3 GNAO1 GOLGA4 GOLGB1 GOLIM4 GPCPD1 GPR32 GSK3B GSPT1 GTF3C5 GTPBP8 H2AZ1 H2BC5 HAMP HAO2 HAPLN2 HAUS3 HAX1 HERPUD1 HHIPL2 HIGD1A HMGN1 HNRNPA0 HOXB1 HRCT1 HSPD1 HTRA2 HYCC2 IDH3A IDI1 IKBKB IL1RN IL6R ILF2 IMMT IMPA2 INPP1 INS INSM2 INSR INTS10 INTS8 IQCN IQUB IRS4 ITFG1 JRKL KBTBD13 KCNJ15 KCNN1 KCNN4 KCNQ3 KCNT1 KDR KIAA1328 KIF19 KLF6 KLHL2 KLHL40 KRT26 LACTB2 LAD1 LAMTOR1 LAPTM4A LDLRAD4 LEFTY2 LGALS1 LGALS2 LGALS9 LHX6 LIMS3 LMBR1 LMCD1 LOC102724023 LONP1 LONP2 LPIN3 LRG1 LRIT1 LRRC42 LRRC71 LSM7 LYAR LYNX1-SLURP2 LYPD3 LYRM1 MAFB MAGEB16 MAP3K2 MAPK12 MBD3L2B MBOAT7 MBTPS1 MC4R MCL1 MCM4 MCOLN1 MCRIP1 MCUB MDH1B MECOM MEGF8 MEOX1 METRN MGAT3 MGAT4C MIGA1 MINK1 MIOX MORF4L1 MPZL3 MRAP2 MRPL19 MRPL24 MRPL35 MRPL44 MRPS10 MRTFB MSC MTF2 MTFR2 MTOR MTX2 MYL12BP2 MYO1B MZT2B NACA2 NANS NCBP2 NCCRP1 NCMAP NCOA1 NDFIP1 NDUFAB1 NECTIN4 NET1 NFATC3 NGLY1 NIT2 NOB1 NODAL NOS3 NPLOC4 NTAN1 NTPCR NUAK2 NUBP2 NUDT16L1 NUDT5 NUP93 NXPE3 OBSCN OGFOD3 OMA1 OR6K3 OTUD6A OTULIN OXSM OXSR1 PAM16 PANX3 PARD6G PARL PARM1 PARP14 PBXIP1 PCDHGB5 PCDHGB7 PCTP PCYT1A PDCL3 PDE12 PDPK1 PDS5A PES1 PFKFB3 PGM1 PHF5A PIANP PIGZ PIP5K1A PLAGL1 PLCB1 PLCG2 PLCXD3 PLEKHB2 PNLIPRP3 PNO1 POGK POU2AF3 POU3F2 PPIAL4C PPP1R15A PROK1 PRPF38A PRR5 PRR9 PRSS27 PSMB4 PSMF1 PSMG2 PTGS1 PTPN11 QTMAN RAB40A RABGAP1L RABGGTB RAF1 RAP1GDS1 RASSF2 RBFOX3 RBIS RBP3 RCAN1 REEP5 RERE RFT1 RFXANK RGS12 RHBDL1 RHEB RICTOR RIOK3 RMDN2 RNF181 RNF213 RNF222 RNMT RO60 RPL13 RPL17 RPL23A RPL9 RPS6KB1 RPUSD1 RRP1B RTCA RUMY4 RUVBL1 S1PR1 SCAF4 SCAP SCFD2 SCG2 SCG3 SCN5A SCYGR10 SDF2L1 SEC11A SEMA4A SENP5 SENP7 SERINC1 SETX SF3B1 SF3B3 SH2D3A SH3BP4 SHE SIX3 SLC17A5 SLC18A3 SLC1A3 SLC25A23 SLC2A5 SLC30A2 SLC37A2 SLC4A3 SLC4A7 SLC50A1 SLC6A15 SLC7A1 SMAD7 SMARCE1 SMIM14 SMN2 SNAI1 SNRPD3 SNX14 SOD1 SON SOWAHC SP110 SPAG16 SPATA16 SPECC1 SPNS1 SPSB1 SREBF1 SRP68 ST14 STAB1 STX18 SYNGR1 SYPL2 TACO1 TANGO2 TANGO6 TANK TARS2 TASOR2 TASP1 TAX1BP3 TCEAL6 TCHH TDRD9 TECR TEK TEN1 TERF1 TES TEX46 TFAP2C TFCP2L1 TFG TGFB1I1 TGFBR2 TGFBR3L TGOLN2 THAP4 THBD THUMPD1 TIAM1 TIGD3 TK2 TLK1 TLR8 TMEM268 TMEM37 TMPRSS13 TMTC1 TMX3 TMX4 TNNI1 TNPO3 TOM1 TPK1 TPRKB TPST2 TRA2B TRAPPC12 TRIP10 TRPM1 TSC1 TSC2 TSHB TSR1 TTC32 TTC39C TUBAL3 TYK2 UBE2S UBIAD1 UBR3 UBXN4 UCK1 UCP1 UPF2 UQCR10 UQCRC1 VEGFB VEGFD VKORC1L1 VMA22 VPS16 VPS26C VPS72 VTCN1 WDR45B WDR83 WDSUB1 WFDC1 WFDC3 WFS1 WLS WNT10B WNT9A WT1 XBP1 XRCC5 YIPF1 YJU2 YY1AP1 ZBTB11 ZC3HC1 ZCCHC2 ZDHHC1 ZDHHC8 ZFAND3 ZFAND6 ZGPAT ZNF121 ZNF134 ZNF146 ZNF207 ZNF24 ZNF440 ZNF480 ZNF536 ZNF561 ZNF566 ZNF567 ZNF572 ZNF599 ZNF675 ZNF777 ZNF830 ZNHIT3 ZSCAN2

Column: pone.0293939.s001.xlsx-centiscape_ST_Table7-Unnamed_2
Caption: genes were identified as DEGs from dataset 1 (SRP095512_1) (Supplementary Tables ST-1, ST-2 in **S1 Data**)  Supplementary tables (ST 1–8).(XLSX)  Click here for additional data file
Genes (64): AKT1 ATF6 ATIC C18orf32 CALR CANX CAV1 CD3G CDH5 CTLA4 DDX18 DNAJC3 EIF4EBP1 FLT1 FOXO3 FOXP3 FTSJ3 GAB1 GNAI3 GSK3B HSPD1 IKBKB IL6R INS INSR KDR LAMTOR1 LGALS1 MBTPS1 MCL1 MRPL24 MTOR NCBP2 NOS3 PDPK1 PES1 PLCB1 PLCG2 PPP1R15A PTPN11 RHEB RICTOR RPL23A RPL9 RPS6KB1 RUVBL1 SF3A1 SF3B1 SF3B3 SIRT1 SMAD7 SNRPD3 SOD1 SREBF1 SRP68 TEK TGFBR2 TGOLN2 TLR8 TRA2B TSC1 TSR1 VEGFB WFS1

Column: pone.0293939.s001.xlsx-centiscape_ST_Table7-Unnamed_4
Caption: genes were identified as DEGs from dataset 1 (SRP095512_1) (Supplementary Tables ST-1, ST-2 in **S1 Data**)  Supplementary tables (ST 1–8).(XLSX)  Click here for additional data file
Genes (38): ADD1 AKT1 ARPC5 ATF6 ATIC CALR CANX CAV1 CD3G CTLA4 DNAJC3 EIF4EBP1 FOXP3 GDI2 GNAI3 GSK3B INS KDR LAMTOR1 MCL1 MTOR NCBP2 NOS3 PGM1 PLCB1 PLCG2 PTPN11 RBFOX3 RPL23A RTCA RUVBL1 SF3A1 SF3B1 SOD1 SREBF1 SRP68 TGOLN2 TRIP10

Column: pone.0293939.s001.xlsx-centiscape_ST_Table7-Unnamed_6
Caption: genes were identified as DEGs from dataset 1 (SRP095512_1) (Supplementary Tables ST-1, ST-2 in **S1 Data**)  Supplementary tables (ST 1–8).(XLSX)  Click here for additional data file
Genes (119): ADD1 AKT1 ARPC5 ATF6 ATIC BAIAP2 BCL2L10 BTLA C18orf32 CALCR CALML3 CALR CANX CAV1 CAV2 CCDC88A CD1C CD3G CD53 CDH5 CELF2 CLDN5 CLEC4C COG8 CTLA4 DNAJC3 EDEM1 EFNA1 EIF4EBP1 ERLEC1 EXOC4 FLT1 FOXO3 FOXP3 FTSJ3 G0S2 GAB1 GAP43 GATA3 GDI2 GFPT2 GNAI3 GOLGA4 GOLGB1 GSK3B HSPD1 IKBKB IL1RN IL6R INS INSR IRS4 KDR LAMTOR1 LGALS1 LRG1 LYAR MAPK12 MBTPS1 MC4R MCL1 MRPL19 MRPL24 MRPS10 MTOR NACA2 NCBP2 NFATC3 NOS3 OMA1 OXSM PDPK1 PDS5A PFKFB3 PGM1 PHF5A PIP5K1A PLCB1 PLCG2 PPP1R15A PTGS1 PTPN11 RBFOX3 RCAN1 RHEB RICTOR RPL23A RPL9 RPS6KB1 RTCA RUVBL1 S1PR1 SCAP SCG3 SF3A1 SF3B1 SF3B3 SIRT1 SLC18A3 SLC2A5 SMAD7 SNRPD3 SOD1 SREBF1 SRP68 TANK TCHH TEK TGFBR2 TGOLN2 TLR8 TRA2B TRIP10 TSC1 UCP1 VEGFB VEGFD WFS1 WNT10B

Column: pone.0293939.s001.xlsx-centiscape_ST_Table7-Unnamed_8
Caption: genes were identified as DEGs from dataset 1 (SRP095512_1) (Supplementary Tables ST-1, ST-2 in **S1 Data**)  Supplementary tables (ST 1–8).(XLSX)  Click here for additional data file
Genes (71): ADD1 AKT1 ATF6 ATIC BAIAP2 CALR CANX CAV1 CAV2 CCDC88A CD3G CDH5 CLDN5 COG8 CTLA4 EFNA1 EIF4EBP1 EXOC4 FLT1 FOXO3 FOXP3 GAB1 GATA3 GNAI3 GOLGB1 GSK3B HSPD1 IKBKB IL1RN IL6R INS INSR IRS4 KDR LAMTOR1 LGALS1 MAPK12 MCL1 MTOR NFATC3 NOS3 PDPK1 PFKFB3 PGM1 PLCG2 PPP1R15A PTPN11 RBFOX3 RHEB RICTOR RPL23A RPS6KB1 RUVBL1 S1PR1 SCAP SF3B1 SIRT1 SLC2A5 SMAD7 SOD1 SREBF1 TEK TGFBR2 TGOLN2 TLR8 TSC1 UCP1 VEGFB VEGFD WFS1 WNT10B
